Source: Rummagene, which extracts columns of genes from supplementary tables. Genes are given as human symbols even where the study used another organism, and not in the table's order.

Genes (8): AKT1, CASP3, EGFR, HSP90AA1, MAPK3, MMP9, SRC, STAT3
Column: main.nxml-Table_2-Gene_symbol

Paper: PMC11447332
